Paper: PMC10661879
Source: Rummagene, which extracts columns of genes from supplementary tables. Genes are given as human symbols even where the study used another organism, and not in the table's order.

Column: 10875_2023_1573_MOESM2_ESM.docx-1-Gene_Names
Caption: blood cell counts compared with the disease control groups (P < 0.0167). Supplementary Table **S1**  Supplementary information 2 Table S1. Demographic and clinical characteristics of HLH subgroups, Table S2. Proteins with P values of < 0.05 in the comparison between HLH and non-HLH, Table S3. DEPs identified from the comparison between HLH and sepsis, Table S4. DEPs identified from the comparison between HLH and healthy controls, Table S5. DEPs identified from the comparison between HLH and patients from the PICU without infection, Table S6. DEPs identified from the comparison between EBV-HLH and EBV non-HLH (DOCX 66 kb)
Genes (365): LDHB GSS MPO RBP4 C6 PSMA7 TYMP EEF1G CAPZA1 TTR HSPA1A VCL CTSD AHSG POR ANPEP HLA-A PROC SIGLEC14 ARPC2 PSMA6 PROS1 ADA2 CAPZB TFG MVB12B PLG CFHR4 C8B S100A12 APOC1 UGGT1 SDK1 PTPRJ HSPG2 CR2 YWHAB APOA2 YWHAG WDR1 SAA4 STAT1 ADIPOQ CETP C4BPA ITIH2 IGFBP1 VCAM1 ARPC5 HPR GP1BA MACROH2A1 EIF2S3 CD5L S100A11 YWHAE PSMB4 ISG15 TF PSMA5 TALDO1 PDCD6IP SERPINA4 AZGP1 HGFAC EEF1A1 IGF2R BTD EEF1D RAB8A CFH PI16 LRG1 VWF H2AC4 FGL2 MAN1A1 IGFBP5 PFN1 PSMB8 TLN1 PSMB2 SERPINB8 CD14 GPNMB SHBG ROR1 GNPDA1 LGALS3BP APOF ASAH1 PGLYRP2 PF4V1 HSP90AB1 FOLR2 GSR ECM1 PSMA3 CD44 APMAP KNG1 CALM1 TFPI TUBA1A IGF2 IGFBP7 MTHFD1 F13A1 ACTG1 HYOU1 ALB MYH9 HK3 COG4 PCBP1 RBBP4 ADAMTS13 HPRT1 PPBP APOH KRT1 PIGR PCBP2 PSME1 MARCO FCGR2A WARS1 EZR RAC1 PLA2G7 FAH ELANE SERPINF2 BST1 ITIH1 PSMA2 CORO1B SMPDL3A IL1R2 GC CFD CFHR1 PEPD GSN PRDX1 SNRPB GDI1 FGB YWHAZ PON1 FCGR3A FGL1 ITLN1 APOA1 SIL1 CAPN1 C4BPB VIM GGH ARHGDIB PSAP GPLD1 PCYOX1 HPX EEF2 FGA CAPNS1 PSMB6 PTPN6 A2M LRP1 OAF CPB2 ARF3 CRTAC1 ICAM3 MASP1 PON3 KRT2 MAT2B CTSZ FUCA2 SEMA4B OSMR LILRA3 SPP2 PPP1CA F2 PSMB3 PSMA1 FUCA1 TNXB F11 MAT2A HABP2 ICAM1 HSPA4 LBP HSPA8 MNDA ARPC4 LCAT CAND1 SLC3A2 USP5 GOLM1 CTSS VCAN H2AX RHOA H4C1 CDH5 CFB PDCD6 PA2G4 CORO1C F9 S100A8 CLEC3B PGAM1 RNH1 TGFBI MAN2A1 RAC2 SERPINF1 IQGAP1 F13B CLU GAPDH AXL PLTP PNLIPRP1 GPI CFI BCHE B4GALT1 CYBB FN1 RPSA PPP2CB PSMB10 CPN1 SERPINE1 FSTL1 SERPINA6 DEFA3 CD163 IGFBP2 ACTB PLA1A IL18BP PRTN3 PVR IGFBP4 NUCB1 KCTD12 SERPING1 ACTR2 RPIA IGFBP3 PGD H2BC12 CHL1 VTN MGAT1 PSMB9 VAT1 APOD RAB10 S100P RPS16 APOA4 H2AZ1 FUOM HLA-B FCN2 ARPC1B C1QTNF3 ENPP2 SERPINC1 ACTA2 B2M NAGK NACA MSN GPX1 MST1 MYL6 A1BG NID1 H3C1 GNB2 ITIH4 PSMA4 RDX HSP90AA1 ILF3 LCP1 CSF1R ARPC3 INHBE TUBA4A ISOC2 ACSL1 ATIC LUM C8A APOM IGFALS HRG C8G PAM H2BC11 CBLN4 GRN HP TPP1 C7 LMAN2 RAB5C PGC MRC1 AZU1 ATRN APRT LTA4H KLKB1 GPX3 MINPP1 CP CD99 CTSG C5 RHOG TKT HK1 CAPZA2 SPARC HEXB PFKL KIT QSOX1 APOB EFHD2 THBS1 PSMB1 FGG SERPIND1 TXN CTSC S100A9 SERPINB1 ERN1 KRT10 AMBP CORO1A LDHA SERPINA5 AFM YWHAH SELENOP PCSK9 COLEC10 C3 CDH1

Column: 10875_2023_1573_MOESM2_ESM.docx-2-Gene_Names
Genes (28): HP TYMP APMAP HPR ACTB FCGR3A SAA4 FGG CRP SAA1 HSP90AA1 IL18BP HSP90AB1 ALB ACTG1 HLA-A SDK1 VCAM1 ECM1 FGB ADA2 LGALS3BP WARS1 LCP1 FGA MSN APOA1 LAP3

Column: 10875_2023_1573_MOESM2_ESM.docx-3-Gene_Names
Genes (139): SHBG GP1BA IL18BP APOC1 PROS1 ADA2 HGFAC LDHA CORO1A TALDO1 PSMB4 GC CBLN4 GSN PON1 EEF2 LCP1 HSP90AA1 TYMP CSF1R IGFBP2 VCAN LCAT CAT HSPA8 BCHE GSTO1 IGFBP3 ERN1 APOA1 FCGR2A KRT2 B2M GPLD1 PRDX1 ECM1 YWHAE PFN1 CPB2 APOM CETP CD99 ACTB SAA4 LRG1 NID1 SOD2 FCGR3A CD5L ANTXR1 CRP GSS PGLYRP2 RBP4 LAP3 C8G ITIH1 CLEC3B C3 ATRN KRT10 ORM1 SERPINC1 TF S100A8 PI16 TKT CD163 LBP IGF2 LGALS3BP CTSD SAA2 MSN N4BP2 APOH ITIH2 CD14 H2AX ROR1 ALB UBB YWHAG PSMA5 UBE2L6 SPINK1 YWHAZ ALDOA VCAM1 H4C1 H2BC12 STXBP5 F2 FABP5 WARS1 RPLP1 ACTA2 KRT9 CFHR1 YWHAB HLA-A IGFALS PIGR APOA4 ENO1 PSMA3 ACTG1 SERPINA6 DEFA3 SERPINA4 TTR ICAM3 VWF GAPDH KRT1 SERPIND1 SH3BGRL3 HRG SERPINA5 A2M LYZ ICAM1 AFM FGA AHSG LUM H2BC11 APOA2 HSP90AB1 KLKB1 SELENOP SAA1 OSMR FGB FN1 OAF FGG CFHR4 SFTPB

Column: 10875_2023_1573_MOESM2_ESM.docx-4-Gene_Names
Genes (81): PGLYRP2 SELENOP CFHR4 B2M ITIH2 PIGR SAA4 MSN ENO1 WARS1 PPBP ERN1 CRISP3 PF4V1 TYMP FGG PI16 LGALS3BP APOH CETP THBS1 HGFAC LAP3 FCGR2A ROR1 APOC1 TTR SERPINA5 CLEC3B YWHAB KLKB1 APMAP GSTO1 GPLD1 HRG LRG1 ADIPOQ VCAM1 BCHE IL18BP A2M CD163 FCGR3A HSP90AA1 CPB2 IGF2 HSP90AB1 SHBG APOA2 RBP4 TF APOM AFM HLA-A PRDX1 APOA1 ACTG1 APOA4 AHSG YWHAG LCP1 SERPINA4 IGFALS ECM1 UBE2L6 LBP ATRN ACTA2 CD14 ADA2 DEFA3 LUM GSN FGB YWHAE ACTB ICAM1 PON1 CD5L ALB IGFBP3

Column: 10875_2023_1573_MOESM2_ESM.docx-5-Gene_Names
Genes (23): FGB FGG LCP1 HP A2M APOC1 APOH ALB APOA1 HPR TF FN1 AHSG SERPINA5 TTR SAA4 FGA SPINK1 CD5L VCAM1 ECM1 CETP SELENOP
